Paper: PMC7152460
Gene lists read by software from the paper's tables and supplementary files (Rummagene). Names were converted to human gene symbols, whatever the organism studied; row order is not kept.

Column: main.nxml--Immune_Factor
Caption: factor (M-CSF), nuclear factor of activated T cell cytoplasmic (NFATc), and vitamin D (see **Table 103-4**)  Role and Function of Immune Factors in OsteoimmunologyRANKRANKLOPGM-CSFTNFTGF-βBlimp-1Bcl-6IL-1IL-6IL-10Vitamin DEstrogensIL-17IL-18
Genes (9): IL10, IL17A, IL18, IL1B, IL6, TNF, TNFRSF11A, TNFRSF11B, TNFSF11
